Paper: PMC13514547
Gene lists read by software from the paper's tables and supplementary files (Rummagene). Names were converted to human gene symbols, whatever the organism studied; row order is not kept.

Column: v1.xml-Table_1-Symbol
Genes (7): CFB, CS, ELP1, FLT3LG, ID1, STS, TFF2
